Gene lists read by software from the paper's tables and supplementary files (Rummagene). Names were converted to human gene symbols, whatever the organism studied; row order is not kept.

Genes (1790): AAMP ABCC3 ABHD14B ABHD16A ABHD17A ABI1 ABI3 ABRACL ABTB1 ACAA1 ACAP1 ACP1 ACRBP ACTB ACTG1 ACTN1 ACTR1A ACTR2 ACTR3 ACYP2 ADA ADA2 ADAR ADGRE2 ADGRG1 ADH5 ADI1 ADIPOR1 ADISSP ADPGK ADRM1 AGPAT1 AGPAT2 AGTRAP AHNAK AHNAK2 AIF1 AKAP13 AKAP19 AKIRIN2 AKR1A1 AKR1B1 AKR1C3 AKR7A2 ALDH2 ALDOA ALKBH7 ALOX12 ALOX5 ALOX5AP ANAPC11 ANAPC16 ANKRD12 ANKRD9 ANP32A ANXA1 ANXA11 ANXA13 ANXA2 ANXA2R ANXA4 ANXA5 ANXA6 AOAH AP1S2 AP2A1 AP2S1 APBB1IP APEX1 APH1A APIP APLP2 APMAP APOBEC3A APOBEC3G APOBR APP APRT AQP3 ARF1 ARF3 ARF5 ARF6 ARHGAP15 ARHGAP30 ARHGAP4 ARHGAP6 ARHGDIA ARHGDIB ARHGEF1 ARHGEF40 ARL4A ARL4C ARL6IP1 ARL6IP4 ARL6IP5 ARMC10 ARPC1A ARPC1B ARPC2 ARPC3 ARPC4 ARPC5 ARPC5L ARRB1 ARRB2 ARRDC1 ASAH1 ASCL2 ASGR1 ATF4 ATF6B ATG3 ATIC ATOX1 ATP1A1 ATP1B3 ATP2A3 ATP2B1 ATP5F1A ATP5F1B ATP5F1C ATP5F1D ATP5F1E ATP5MC1 ATP5MC2 ATP5MC3 ATP5ME ATP5MF ATP5MG ATP5MJ ATP5PB ATP5PD ATP5PF ATP6AP1 ATP6AP2 ATP6V0B ATP6V0D1 ATP6V0E1 ATP6V1E1 ATP6V1F ATP6V1G1 ATRAID AURKAIP1 B2M BACC1 BAG1 BANF1 BANK1 BASP1 BATF3 BAX BAZ1A BBLN BEX3 BHLHE40 BID BIN1 BIN2 BIRC3 BLK BLNK BLOC1S1 BLOC1S2 BLVRA BLVRB BNIP3L BRD2 BRI3 BRK1 BSG BST1 BST2 BTF3 BTG1 BTG2 BTK BTN3A2 BUB3 BUD31 BZW1 BZW2 C11orf21 C11orf58 C12orf57 C12orf75 C19orf33 C19orf38 C19orf53 C1QBP C1orf162 C1orf21 C5AR1 CA2 CACNA2D3 CALHM6 CALM1 CALM2 CALM3 CALR CAMK1 CAMTA1 CAP1 CAPG CAPN1 CAPN2 CAPNS1 CAPZA2 CAPZB CARD16 CARD19 CARHSP1 CASP1 CASP12 CASP4 CAST CAT CAVIN2 CBR1 CCDC107 CCDC12 CCDC121 CCDC22 CCDC50 CCDC88A CCL3 CCL4 CCL5 CCND3 CCNI CCNL1 CCR7 CCT5 CCT7 CCT8 CD14 CD151 CD164 CD1C CD1D CD2 CD22 CD247 CD27 CD2BP2 CD300A CD300C CD300E CD300LF CD302 CD33 CD37 CD3D CD3E CD3G CD4 CD40 CD40LG CD44 CD47 CD48 CD52 CD53 CD55 CD63 CD68 CD69 CD7 CD72 CD74 CD79A CD79B CD83 CD86 CD8A CD8B CD9 CD99 CDA CDC37 CDC42 CDC42SE1 CDC42SE2 CDK2AP2 CDKN1A CDKN1C CDKN2D CEBPB CEBPD CERS2 CFD CFDP1 CFL1 CFLAR CFP CHCHD10 CHCHD2 CHCHD5 CHLSN CHMP1B CHMP2A CHMP3 CHMP4B CHMP5 CHMP6 CHPT1 CHST12 CHURC1 CIAO2B CIB1 CILK1 CIMAP1B CIRBP CISD3 CITED2 CKB CKLF CLDN5 CLEC10A CLEC1B CLEC4A CLEC7A CLIC1 CLIC2 CLIC3 CLNS1A CLTA CLTB CLU CMC1 CMPK1 CMPK2 CMTM3 CMTM5 CMTM6 CNDP2 CNIH4 CNPY2 CNPY3 COA5 COMMD3 COMMD6 COMMD9 COMT COPE COPS6 COPZ1 CORO1A CORO1B COTL1 COX17 COX4I1 COX5A COX5B COX6A1 COX6B1 COX6C COX7A2 COX7A2L COX7C COX8A COXFA4 CPPED1 CPSF6 CPVL CR2 CRIP1 CRTAP CSF1R CSF2RA CSF3R CSK CSNK2B CSRNP1 CST3 CST7 CSTB CTDSP1 CTNNBIP1 CTNNBL1 CTSA CTSB CTSC CTSD CTSH CTSL CTSS CTSW CTSZ CTTN CUTA CUX1 CX3CR1 CXCL16 CXCL8 CXCR4 CYB561A3 CYB5B CYB5R1 CYB5R3 CYBA CYBB CYBC1 CYC1 CYCS CYRIA CYRIB CYSTM1 CYTH4 CYTIP CZIB DAAM1 DAP DBI DBNL DCK DCTN3 DCTN6 DCXR DDAH2 DDIT4 DDOST DDX5 DDX51 DDX52 DECR1 DEDD2 DEF6 DENND10 DENND2D DHRS4L2 DHRS7 DHX29 DIAPH1 DMTN DNAJA1 DNAJB1 DNAJB11 DNAJB12 DNAJB6 DNAJC4 DNAJC8 DNM2 DOK2 DPEP2 DR1 DRAM2 DRAP1 DSTN DUSP1 DUSP2 DUSP21 DUSP23 DUSP6 DYNLL1 DYNLRB1 DYNLT1 EAF2 EBP ECH1 EEF1A1 EEF1B2 EEF1D EEF1G EEF2 EFHD2 EI24 EID1 EIF1 EIF2B1 EIF2S3 EIF3E EIF3G EIF3I EIF3K EIF3L EIF4A1 EIF4A2 EIF4A3 EIF4E2 EIF4EBP1 EIF4G2 EIF4H EIF6 ELMO1 ELOB EMC4 EMC7 EMC8 EMP3 ENHO ENO1 ENSA ENY2 EPSTI1 ERC2 ERCC1 ERH ERICH1 ERP29 ERP44 ESAM ESD ETFA EVI2B EVL EWSR1 EZR F13A1 FABP5 FAH FAM110A FAM133B FAM162A FAM32A FAU FAXDC2 FBP1 FBXO6 FCER1A FCER1G FCER2 FCGR2A FCGR3A FCGRT FCMR FCN1 FCRLA FDFT1 FDPS FERMT3 FES FGFBP2 FGFR1 FGL2 FGR FHL1 FIBP FIS1 FKBP11 FKBP1A FKBP2 FKBP3 FLNA FLOT1 FLT3LG FLYWCH2 FMNL1 FOLR3 FOS FOSB FPR1 FSTL1 FTH1 FTL FUOM FXYD5 FYB1 FYN G0S2 G6PD GABARAP GADD45B GAPDH GAPT GAS2L1 GBP2 GCA GCHFR GDI2 GHITM GIMAP1 GIMAP4 GIMAP5 GIMAP7 GLA GLIPR1 GLIPR2 GLRX GLRX2 GLUD1 GLUL GMFG GMPR GNA15 GNAI2 GNAI3 GNAS GNB1 GNB2 GNB5 GNG11 GNG2 GNG5 GNG7 GNL2 GNLY GOLGA7 GP1BA GP9 GPBAR1 GPR183 GPX1 GPX4 GRAP2 GRB2 GRINA GRK2 GRK6 GRN GSN GSTK1 GSTO1 GSTP1 GTF3A GTF3C6 GUK1 GUSB GYPC GZMA GZMB GZMH GZMK GZMM H1-0 H1-2 H2AC6 H2AJ H2AZ1 H2AZ2 H2BC11 H2BC12 H2BC21 H2BC5 H3-3A H3-3B HACD4 HADHA HADHB HAUS1 HAVCR2 HCK HCLS1 HCST HDAC1 HDAC3 HDDC2 HEBP2 HERPUD1 HES4 HEXA HEXB HGD HIGD2A HINT1 HLA-A HLA-B HLA-C HLA-DMA HLA-DMB HLA-DOA HLA-DOB HLA-DPA1 HLA-DPB1 HLA-DQA1 HLA-DQA2 HLA-DQB1 HLA-DQB2 HLA-DRA HLA-DRB1 HLA-DRB5 HLA-E HLA-F HM13 HMGA1 HMGB1 HMGB2 HMGN1 HMGN3 HMOX1 HMOX2 HNRNPA1 HNRNPA2B1 HNRNPA3 HNRNPD HNRNPDL HNRNPF HNRNPK HNRNPM HNRNPU HOPX HSBP1 HSCB HSD17B10 HSD17B11 HSH2D HSP90AA1 HSP90B1 HSPA5 HSPA8 HSPB1 HSPE1 HVCN1 ICAM2 ICAM3 ID1 ID2 IDH2 IDH3A IDH3B IDH3G IDS IER2 IFI16 IFI27L2 IFI30 IFI35 IFI44L IFI6 IFIT1 IFIT3 IFITM1 IFITM2 IFITM3 IFNAR1 IFNGR2 IGFBP7 IGFLR1 IGSF6 IK IL10RA IL10RB IL1B IL2RB IL2RG IL32 IL6R IL7R ILF3 ILK IMP3 IMPA2 IMPDH1 INPP5D INSIG1 IRF1 IRF7 IRF8 ISG15 ISG20 ISOC2 ITGA2B ITGAL ITGB1 ITGB1BP1 ITGB2 ITGB3 ITGB7 ITM2A ITM2B ITM2C JAK1 JAML JOSD2 JPT1 JTB JUN JUNB JUND KCNA5 KDELR2 KHDRBS1 KIAA0513 KIAA0930 KIF5B KLF10 KLF2 KLF3 KLF4 KLF6 KLRD1 KLRF1 KLRG1 KMT2E KPNA2 KRTCAP2 LAMP1 LAMTOR1 LAMTOR2 LAMTOR4 LAMTOR5 LAP3 LAPTM4A LAPTM5 LARP7 LAT LAT2 LCK LCP1 LCP2 LDHA LDHB LDLRAP1 LEF1 LEPROT LEPROTL1 LGALS1 LGALS12 LGALS2 LGALS3 LGALS9 LGMN LILRA2 LILRA3 LILRA5 LILRB1 LILRB2 LILRB4 LIMD2 LIMS1 LITAF LMAN2 LMNA LMO2 LRPAP1 LRRC25 LRRFIP1 LSM1 LSM10 LSM6 LSM7 LSP1 LST1 LTA4H LTAP1 LTB LY6E LY6G6F LY86 LYAR LYL1 LYN LYSMD2 LYST LYZ M6PR MACROH2A1 MACROH2A2 MAF1 MAFB MAGED2 MAGEF1 MAL MANF MAP1LC3B MAP2K3 MAP3K11 MAP3K7CL MAP4K1 MAP7D1 MAPKAPK3 MAPRE1 MARCKSL1 MATK MAX MBNL1 MBOAT7 MCL1 MCRS1 MCUB MCUR1 MDH1 MDH2 MEAF6 MEF2C METTL9 MFSD1 MFSD11 MGLL MGST2 MGST3 MICAL1 MICOS13 MIDN MIEN1 MIF MINDY1 MKRN1 MLEC MLF2 MLH3 MLX MMD MMP24OS MNDA MOB1A MPC1 MPEG1 MPHOSPH8 MPIG6B MPP1 MPST MRPL11 MRPL14 MRPL15 MRPL18 MRPL20 MRPL23 MRPL27 MRPL3 MRPL34 MRPL41 MRPL51 MRPL54 MRPL58 MRPS12 MRPS21 MRPS25 MRPS6 MS4A1 MS4A4A MS4A6A MS4A7 MSN MSRB1 MT-ATP6 MT-CO1 MT-CO2 MT-CO3 MT-CYB MT-ND1 MT-ND2 MT-ND3 MT-ND4 MT2A MTCH1 MTCH2 MTDH MTFR1L MTHFD2 MTHFS MTPN MTSS1 MX1 MX2 MYADM MYCL MYD88 MYDGF MYH9 MYL12A MYL12B MYL6 MYL9 MYO1F MYO1G MZT2A MZT2B NAA10 NAA38 NAAA NACA NAGA NAGK NAMPT NANS NAP1L1 NAPA NAPRT NBEAL1 NCF1 NCF2 NCKAP1L NCOA4 NCOR1 NCR3 NDFIP1 NDRG2 NDUFA1 NDUFA11 NDUFA12 NDUFA13 NDUFA2 NDUFA3 NDUFA6 NDUFA8 NDUFAB1 NDUFAF3 NDUFB1 NDUFB10 NDUFB11 NDUFB2 NDUFB3 NDUFB4 NDUFB5 NDUFB6 NDUFB7 NDUFB9 NDUFC1 NDUFC2 NDUFS2 NDUFS3 NDUFS4 NDUFS6 NDUFS7 NDUFS8 NDUFV1 NDUFV2 NDUFV3 NECAP1 NEDD8 NENF NFKBIA NFKBIZ NGFR NHERF1 NICOL1 NINJ1 NIPSNAP3A NKG7 NME1 NME1-NME2 NMI NOC4L NOP10 NOP53 NOP9 NOPCHAP1 NOSIP NPC2 NPM1 NR4A1 NR4A2 NRGN NRROS NSMCE1 NT5C3A NT5E NUDC NUDT16 NUP210 NUP214 NUTF2 OAS1 OAZ1 OAZ2 OCIAD2 ODC1 OFD1 OPHN1 OPTN OS9 OSBPL8 OSCAR OST4 OSTC OSTF1 OTULINL OXA1L P2RX1 P2RX5 P4HB PABPC1 PABPN1 PACSIN2 PAIP1 PAIP2 PAK1 PAK2 PAPOLA PARK7 PARVB PARVG PAXX PBXIP1 PCBP1 PCGF5 PCNP PDAP1 PDCD5 PDCD6 PDCD7 PDCL3 PDIA3 PDIA6 PDLIM1 PDZK1IP1 PEBP1 PER1 PF4 PFDN2 PFDN5 PFKL PFN1 PGAM1 PGD PGK1 PGLS PGRMC1 PHACTR1 PHB1 PHB2 PHPT1 PIK3IP1 PILRA PIM1 PIN1 PIP4P1 PIP4P2 PKIG PKM PKN1 PLA2G12A PLAAT4 PLAC8 PLAUR PLBD1 PLD3 PLD4 PLEK PLEK2 PLEKHF1 PLEKHF2 PLEKHJ1 PLEKHO1 PLIN2 PLP2 PLPP5 PLSCR1 PMAIP1 PMVK PNISR PNMA1 POLD4 POLE4 POLR2A POLR2E POLR2G POLR2J POLR2L POLR3GL POLR3K POMP POU2F2 PPA1 PPBP PPCS PPDPF PPIA PPIB PPP1CA PPP1R14A PPP1R18 PPP1R7 PPP2R1A PPP2R3C PPP2R5C PPP3R1 PPP4C PPT1 PQBP1 PRAM1 PRCP PRDX1 PRDX2 PRDX3 PRDX5 PRDX6 PRELID1 PRF1 PRKACA PRKAR1A PRKCB PRKCD PRKCH PRMT2 PRPF40A PRR13 PRSS23 PSAP PSENEN PSIP1 PSMA4 PSMA5 PSMA7 PSMB1 PSMB10 PSMB2 PSMB3 PSMB5 PSMB7 PSMB8 PSMB9 PSMC3 PSMC4 PSMC5 PSMD4 PSMD8 PSME1 PSME2 PSMG3 PTCRA PTGDR PTGER2 PTGES3 PTGS1 PTP4A2 PTP4A3 PTPN18 PTPN6 PTPRC PTPRCAP PTPRE PTRHD1 PVALB PYCARD PYCR2 PYGL QRSL1 RAB10 RAB11A RAB11FIP1 RAB18 RAB22A RAB24 RAB2A RAB31 RAB32 RAB37 RAB4A RAB4B RAB5C RAB5IF RAB7A RAB8A RABGAP1L RAC1 RAC2 RACK1 RAD50 RALB RALY RAN RANBP1 RAP1B RASGRP2 RASSF4 RASSF5 RBBP6 RBCK1 RBM17 RBM3 RBM39 RBM42 RBM8A RBP7 RBX1 RCN2 RCSD1 RDH11 REEP5 REL RELT REPIN1 RER1 RGCC RGS1 RGS10 RGS18 RGS19 RGS2 RGS21 RGS22 RHOA RHOB RHOC RHOF RHOG RHOH RILPL2 RIN3 RIOK3 RIPK2 RIPOR2 RNASE6 RNASEH2B RNASEH2C RNASET2 RNF10 RNF11 RNF126 RNF13 RNF130 RNF135 RNF149 RNF166 RNF167 RNF181 RNF213 RNF5 RNF7 RNH1 RNPEP RPA2 RPL10 RPL10A RPL11 RPL12 RPL13 RPL13A RPL14 RPL15 RPL17 RPL18 RPL18A RPL19 RPL21 RPL22 RPL22L1 RPL23 RPL23A RPL24 RPL27 RPL27A RPL29 RPL3 RPL30 RPL31 RPL32 RPL34 RPL35 RPL35A RPL36 RPL36A RPL37 RPL37A RPL38 RPL39 RPL4 RPL41 RPL5 RPL6 RPL7 RPL7A RPL8 RPL9 RPLP0 RPLP1 RPLP2 RPN1 RPN2 RPS10 RPS11 RPS12 RPS13 RPS14 RPS15 RPS15A RPS16 RPS18 RPS19 RPS19BP1 RPS2 RPS20 RPS21 RPS23 RPS25 RPS26 RPS27 RPS27A RPS28 RPS29 RPS3 RPS3A RPS4X RPS4Y1 RPS5 RPS6 RPS6KA1 RPS6KA4 RPS7 RPS8 RPSA RPSA2 RSL1D1 RSRP1 RSU1 RTN3 RTN4 RUFY1 RWDD1 RXRA S100A10 S100A11 S100A12 S100A4 S100A6 S100A8 S100A9 S1PR4 S1PR5 SAMD3 SAMHD1 SAMM50 SAP18 SARAF SASH3 SAT1 SAT2 SBDS SCAF11 SCAMP4 SCAND1 SCFD2 SCGB1C1 SCIMP SCNM1 SCO2 SCP2 SCPEP1 SDCBP SDF2L1 SDF4 SDHAF2 SDHB SDHC SDHD SEC11A SEC11C SEC13 SEC14L1 SEC61B SEC61G SEC62 SECISBP2 SELENOH SELENOK SELENOS SELENOT SELENOW SELL SELPLG SEMA4A SERF2 SERP1 SERPINA1 SERPINA11 SERPINB1 SERPINB11 SERPINB6 SERPINF1 SF1 SF3B4 SF3B5 SF3B6 SFT2D1 SGMS1 SH2D1B SH3BGRL SH3BGRL2 SH3BGRL3 SH3BP1 SH3GLB1 SHFL SHISA5 SHKBP1 SIGIRR SIGLEC10 SIT1 SIVA1 SKAP1 SKAP2 SKIC8 SKP1 SLC11A1 SLC16A3 SLC25A3 SLC25A31 SLC25A32 SLC25A5 SLC25A51 SLC25A52 SLC25A6 SLC2A3 SLC2A6 SLC31A2 SLC35B1 SLC39A3 SLC40A1 SLC7A7 SLIRP SMARCB1 SMCO4 SMIM12 SMIM14 SMIM26 SMIM7 SMS SNAP23 SNAP29 SNAPIN SNCA SNF8 SNN SNRNP70 SNRPB SNRPB2 SNRPD1 SNRPD2 SNRPD3 SNRPE SNRPG SNX10 SNX17 SNX2 SNX21 SNX3 SNX31 SNX32 SNX33 SNX5 SOCS3 SOD1 SOD2 SON SP100 SP110 SPARC SPATS2L SPCS2 SPG21 SPI1 SPINT2 SPN SPNS1 SPOCK2 SPON2 SQSTM1 SRGN SRI SRP14 SRP9 SRSF11 SRSF2 SRSF3 SRSF5 SRSF7 SRSF9 SSB SSNA1 SSR2 SSR3 SSR4 SSRP1 ST13 STARD7 STAT6 STK17A STMP1 STOM STX10 STX11 STX5 STX7 STXBP2 SUB1 SULF2 SUMO2 SUMO3 SUN2 SUPT4H1 SUSD3 SVIP SWI5 SYK SYNGR2 SYPL1 SYTL1 TACC1 TACC3 TAF10 TAF7 TAGLN2 TALDO1 TAP1 TAX1BP3 TBC1D10C TBCB TBCC TBX21 TBXAS1 TCEA1 TCF25 TCF7 TCF7L2 TCIRG1 TCL1A TECR TENT5A TERF2IP TESC TFRC TGFB1 TGFBI THEMIS2 THRAP3 TIMM13 TIMM8B TIMP1 TKT TLE5 TLN1 TMBIM1 TMBIM6 TMC6 TMCO1 TMED10 TMED3 TMED9 TMEM109 TMEM123 TMEM134 TMEM140 TMEM14C TMEM160 TMEM165 TMEM167A TMEM176B TMEM179B TMEM205 TMEM219 TMEM243 TMEM40 TMEM50A TMEM59 TMEM69 TMEM91 TMSB10 TMSB4X TNFAIP2 TNFAIP3 TNFAIP8 TNFRSF14 TNFRSF1B TNFRSF4 TNFSF10 TNFSF13B TOMM20 TOMM22 TOMM40 TOMM7 TOMT TOP1 TOR2A TPGS1 TPI1 TPM1 TPM3 TPM4 TPMT TPP1 TPPP3 TPRKB TPST2 TPT1 TRADD TRAF3IP3 TRAM1 TRAPPC1 TRAPPC11 TRAPPC12 TRAPPC13 TRAT1 TREML1 TREX1 TRIM22 TRIM33 TRIM38 TRMT112 TSC22D1 TSC22D3 TSPAN13 TSPAN14 TSPO TSPO2 TSTD1 TTC38 TTC39C TUBA1A TUBA1B TUBA1C TUBA4A TUBA8 TUBB TUBB1 TUBB4B TWF2 TXN TXN2 TXNDC17 TXNIP TYMP TYROBP UBA52 UBAC2 UBB UBC UBE2A UBE2B UBE2F UBE2J1 UBE2K UBE2L3 UBE2L6 UBL4A UBL5 UBL7 UBXN1 UBXN11 UCHL3 UCP2 UFC1 UNC119 UNC93B1 UPF3B UPK3A UPP1 UQCR10 UQCRC1 UQCRFS1 UQCRH UQCRQ URM1 USF2 UTRN UXT VAMP2 VAMP3 VAMP5 VAMP8 VAPA VASP VCAN VCL VDAC1 VDAC3 VIM VMA21 VMP1 VPREB3 VPS29 VSIR WARS1 WAS WASF2 WBP2 WDR1 WDR11 WDR12 WDR74 WDR83OS WIPF1 WSB1 XAF1 XBP1 XCL1 XCL2 XPNPEP1 YBX1 YIF1A YIF1B YPEL5 YWHAB YWHAE YWHAH YWHAQ ZAP70 ZDHHC12 ZFAND5 ZFAND6 ZFP36 ZFP36L1 ZFP36L2 ZNF207 ZNF385A ZNF511 ZNF706 ZNHIT1 ZNHIT3 ZYX
Column: peerj-09-12570-s003.xlsx-table_s2-1_GC-DEG-Unnamed_0
Caption: Significance of differential expression of all genes and functions between different clusters in the PBMC data setTable S2-1 Differential expression of all genes between gene-based clusters. Table S2-2 Differential expression of all GO between GO-based clusters. Table S2-3 Differential expression of all GO between gene-based clusters. Table S2-4 Differential expression of all pathways between pathway-based clusters. Table S2-5 Differential expression of all pathways between gene-based clusters  Click here for additional data file

Genes (1742): AAMP ABCC3 ABHD14B ABHD16A ABHD17A ABI1 ABI3 ABRACL ABTB1 ACAA1 ACAP1 ACP1 ACRBP ACTB ACTG1 ACTN1 ACTR1A ACTR2 ACTR3 ACYP2 ADA ADA2 ADAR ADGRE2 ADGRG1 ADH5 ADI1 ADIPOR1 ADISSP ADPGK ADRM1 AGPAT1 AGPAT2 AGTRAP AHNAK AIF1 AKAP13 AKAP19 AKIRIN2 AKR1A1 AKR1B1 AKR1C3 AKR7A2 ALDH2 ALDOA ALKBH7 ALOX12 ALOX5 ALOX5AP ANAPC11 ANAPC16 ANKRD12 ANKRD9 ANP32A ANXA1 ANXA2 ANXA2R ANXA4 ANXA5 ANXA6 AOAH AP1S2 AP2A1 AP2S1 APBB1IP APEX1 APH1A APIP APLP2 APMAP APOBEC3A APOBEC3G APOBR APP APRT AQP3 ARF1 ARF3 ARF5 ARF6 ARHGAP15 ARHGAP30 ARHGAP4 ARHGAP6 ARHGDIA ARHGDIB ARHGEF1 ARHGEF40 ARL4A ARL4C ARL6IP1 ARL6IP4 ARL6IP5 ARMC10 ARPC1A ARPC1B ARPC2 ARPC3 ARPC4 ARPC5 ARPC5L ARRB1 ARRB2 ARRDC1 ASAH1 ASCL2 ASGR1 ATF4 ATF6B ATG3 ATIC ATOX1 ATP1A1 ATP1B3 ATP2A3 ATP2B1 ATP5F1A ATP5F1B ATP5F1C ATP5F1D ATP5F1E ATP5MC1 ATP5MC2 ATP5MC3 ATP5ME ATP5MF ATP5MG ATP5MJ ATP5PB ATP5PD ATP5PF ATP6AP1 ATP6AP2 ATP6V0B ATP6V0D1 ATP6V0E1 ATP6V1E1 ATP6V1F ATP6V1G1 ATRAID AURKAIP1 B2M BACC1 BAG1 BANF1 BANK1 BASP1 BATF3 BAX BAZ1A BBLN BEX3 BHLHE40 BID BIN1 BIN2 BIRC3 BLK BLNK BLOC1S1 BLOC1S2 BLVRA BLVRB BNIP3L BRD2 BRI3 BRK1 BSG BST1 BST2 BTF3 BTG1 BTG2 BTK BTN3A2 BUB3 BUD31 BZW1 BZW2 C11orf21 C11orf58 C12orf57 C12orf75 C19orf33 C19orf38 C19orf53 C1QBP C1orf162 C1orf21 C5AR1 CA2 CACNA2D3 CALHM6 CALM1 CALM2 CALM3 CALR CAMK1 CAMTA1 CAP1 CAPG CAPN1 CAPN2 CAPNS1 CAPZA2 CAPZB CARD16 CARD19 CARHSP1 CASP1 CASP4 CAST CAT CAVIN2 CBR1 CCDC107 CCDC12 CCDC22 CCDC50 CCDC88A CCL3 CCL4 CCL5 CCND3 CCNI CCNL1 CCR7 CCT5 CCT7 CCT8 CD14 CD151 CD164 CD1C CD1D CD2 CD247 CD27 CD2BP2 CD300A CD300C CD300E CD300LF CD302 CD33 CD37 CD3D CD3E CD3G CD4 CD40 CD40LG CD44 CD47 CD48 CD52 CD53 CD55 CD63 CD68 CD69 CD7 CD72 CD74 CD79A CD79B CD83 CD86 CD8A CD8B CD9 CD99 CDA CDC37 CDC42 CDC42SE1 CDC42SE2 CDK2AP2 CDKN1A CDKN1C CDKN2D CEBPB CEBPD CERS2 CFD CFDP1 CFL1 CFLAR CFP CHCHD10 CHCHD2 CHCHD5 CHLSN CHMP1B CHMP2A CHMP3 CHMP4B CHMP5 CHMP6 CHPT1 CHST12 CHURC1 CIAO2B CIB1 CIMAP1B CIRBP CISD3 CITED2 CKB CKLF CLDN5 CLEC10A CLEC1B CLEC4A CLEC7A CLIC1 CLIC2 CLIC3 CLNS1A CLTA CLTB CLU CMC1 CMPK1 CMPK2 CMTM3 CMTM5 CMTM6 CNDP2 CNIH4 CNPY2 CNPY3 COA5 COMMD3 COMMD6 COMMD9 COMT COPE COPS6 COPZ1 CORO1A CORO1B COTL1 COX17 COX4I1 COX5A COX5B COX6A1 COX6B1 COX6C COX7A2 COX7A2L COX7C COX8A COXFA4 CPPED1 CPSF6 CPVL CRIP1 CRTAP CSF1R CSF2RA CSF3R CSK CSNK2B CSRNP1 CST3 CST7 CSTB CTDSP1 CTNNBIP1 CTNNBL1 CTSA CTSB CTSC CTSD CTSH CTSL CTSS CTSW CTSZ CTTN CUTA CUX1 CX3CR1 CXCL16 CXCL8 CXCR4 CYB561A3 CYB5B CYB5R1 CYB5R3 CYBA CYBB CYBC1 CYC1 CYCS CYRIA CYRIB CYSTM1 CYTH4 CYTIP CZIB DAAM1 DAP DBI DBNL DCK DCTN3 DCTN6 DCXR DDAH2 DDIT4 DDOST DDX5 DECR1 DEDD2 DEF6 DENND10 DENND2D DHRS4L2 DHRS7 DHX29 DIAPH1 DMTN DNAJA1 DNAJB1 DNAJB11 DNAJB12 DNAJB6 DNAJC4 DNAJC8 DNM2 DOK2 DPEP2 DR1 DRAM2 DRAP1 DSTN DUSP1 DUSP2 DUSP23 DUSP6 DYNLL1 DYNLRB1 DYNLT1 EAF2 EBP ECH1 EEF1A1 EEF1B2 EEF1D EEF1G EEF2 EFHD2 EI24 EID1 EIF1 EIF2B1 EIF2S3 EIF3E EIF3G EIF3I EIF3K EIF3L EIF4A1 EIF4A2 EIF4A3 EIF4E2 EIF4EBP1 EIF4G2 EIF4H EIF6 ELMO1 ELOB EMC4 EMC7 EMC8 EMP3 ENHO ENO1 ENSA ENY2 EPSTI1 ERCC1 ERH ERICH1 ERP29 ERP44 ESAM ESD ETFA EVI2B EVL EWSR1 EZR F13A1 FABP5 FAH FAM110A FAM133B FAM162A FAM32A FAU FAXDC2 FBP1 FBXO6 FCER1A FCER1G FCER2 FCGR2A FCGR3A FCGRT FCMR FCN1 FCRLA FDFT1 FDPS FERMT3 FES FGFBP2 FGL2 FGR FHL1 FIBP FIS1 FKBP11 FKBP1A FKBP2 FKBP3 FLNA FLOT1 FLT3LG FLYWCH2 FMNL1 FOLR3 FOS FOSB FPR1 FSTL1 FTH1 FTL FUOM FXYD5 FYB1 FYN G0S2 G6PD GABARAP GADD45B GAPDH GAPT GAS2L1 GBP2 GCA GCHFR GDI2 GHITM GIMAP1 GIMAP4 GIMAP5 GIMAP7 GLA GLIPR1 GLIPR2 GLRX GLUD1 GLUL GMFG GMPR GNA15 GNAI2 GNAI3 GNAS GNB1 GNB2 GNB5 GNG11 GNG2 GNG5 GNG7 GNL2 GNLY GOLGA7 GP1BA GP9 GPBAR1 GPR183 GPX1 GPX4 GRAP2 GRB2 GRINA GRK2 GRK6 GRN GSN GSTK1 GSTO1 GSTP1 GTF3A GTF3C6 GUK1 GUSB GYPC GZMA GZMB GZMH GZMK GZMM H1-0 H1-2 H2AC6 H2AJ H2AZ1 H2AZ2 H2BC11 H2BC12 H2BC21 H2BC5 H3-3A H3-3B HACD4 HADHA HADHB HAUS1 HAVCR2 HCK HCLS1 HCST HDAC1 HDAC3 HDDC2 HEBP2 HERPUD1 HES4 HEXA HEXB HGD HIGD2A HINT1 HLA-A HLA-B HLA-C HLA-DMA HLA-DMB HLA-DOA HLA-DOB HLA-DPA1 HLA-DPB1 HLA-DQA1 HLA-DQA2 HLA-DQB1 HLA-DQB2 HLA-DRA HLA-DRB1 HLA-DRB5 HLA-E HLA-F HM13 HMGA1 HMGB1 HMGB2 HMGN1 HMGN3 HMOX1 HMOX2 HNRNPA1 HNRNPA2B1 HNRNPA3 HNRNPD HNRNPDL HNRNPF HNRNPK HNRNPM HNRNPU HOPX HSBP1 HSCB HSD17B10 HSD17B11 HSH2D HSP90AA1 HSP90B1 HSPA5 HSPA8 HSPB1 HSPE1 HVCN1 ICAM2 ICAM3 ID1 ID2 IDH2 IDH3A IDH3B IDH3G IDS IER2 IFI16 IFI27L2 IFI30 IFI35 IFI44L IFI6 IFIT1 IFIT3 IFITM1 IFITM2 IFITM3 IFNAR1 IFNGR2 IGFBP7 IGFLR1 IGSF6 IK IL10RA IL10RB IL1B IL2RB IL2RG IL32 IL6R IL7R ILF3 ILK IMP3 IMPA2 IMPDH1 INPP5D INSIG1 IRF1 IRF7 IRF8 ISG15 ISG20 ISOC2 ITGA2B ITGAL ITGB1 ITGB1BP1 ITGB2 ITGB3 ITGB7 ITM2A ITM2B ITM2C JAK1 JAML JOSD2 JPT1 JTB JUN JUNB JUND KDELR2 KHDRBS1 KIAA0513 KIAA0930 KIF5B KLF10 KLF2 KLF3 KLF4 KLF6 KLRD1 KLRF1 KLRG1 KMT2E KPNA2 KRTCAP2 LAMP1 LAMTOR1 LAMTOR2 LAMTOR4 LAMTOR5 LAP3 LAPTM4A LAPTM5 LARP7 LAT LAT2 LCK LCP1 LCP2 LDHA LDHB LDLRAP1 LEF1 LEPROT LEPROTL1 LGALS1 LGALS2 LGALS3 LGALS9 LGMN LILRA2 LILRA3 LILRA5 LILRB1 LILRB2 LILRB4 LIMD2 LIMS1 LITAF LMAN2 LMNA LMO2 LRPAP1 LRRC25 LRRFIP1 LSM1 LSM10 LSM6 LSM7 LSP1 LST1 LTA4H LTAP1 LTB LY6E LY6G6F LY86 LYAR LYL1 LYN LYSMD2 LYST LYZ M6PR MACROH2A1 MAF1 MAFB MAGED2 MAGEF1 MAL MANF MAP1LC3B MAP2K3 MAP3K11 MAP3K7CL MAP4K1 MAP7D1 MAPKAPK3 MAPRE1 MARCKSL1 MATK MAX MBNL1 MBOAT7 MCL1 MCRS1 MCUB MCUR1 MDH1 MDH2 MEAF6 MEF2C METTL9 MFSD1 MGLL MGST2 MGST3 MICAL1 MICOS13 MIDN MIEN1 MIF MINDY1 MKRN1 MLEC MLF2 MLH3 MLX MMD MMP24OS MNDA MOB1A MPC1 MPEG1 MPHOSPH8 MPIG6B MPP1 MPST MRPL11 MRPL14 MRPL15 MRPL18 MRPL20 MRPL23 MRPL27 MRPL3 MRPL34 MRPL41 MRPL51 MRPL54 MRPL58 MRPS12 MRPS21 MRPS25 MRPS6 MS4A1 MS4A4A MS4A6A MS4A7 MSN MSRB1 MT-ATP6 MT-CO1 MT-CO2 MT-CO3 MT-CYB MT-ND1 MT-ND2 MT-ND3 MT-ND4 MT2A MTCH1 MTCH2 MTDH MTFR1L MTHFD2 MTHFS MTPN MTSS1 MX1 MX2 MYADM MYCL MYD88 MYDGF MYH9 MYL12A MYL12B MYL6 MYL9 MYO1F MYO1G MZT2A MZT2B NAA10 NAA38 NAAA NACA NAGA NAGK NAMPT NANS NAP1L1 NAPA NAPRT NBEAL1 NCF1 NCF2 NCKAP1L NCOA4 NCOR1 NCR3 NDFIP1 NDRG2 NDUFA1 NDUFA11 NDUFA12 NDUFA13 NDUFA2 NDUFA3 NDUFA6 NDUFA8 NDUFAB1 NDUFAF3 NDUFB1 NDUFB10 NDUFB11 NDUFB2 NDUFB3 NDUFB4 NDUFB5 NDUFB6 NDUFB7 NDUFB9 NDUFC1 NDUFC2 NDUFS2 NDUFS3 NDUFS4 NDUFS6 NDUFS7 NDUFS8 NDUFV1 NDUFV2 NDUFV3 NECAP1 NEDD8 NENF NFKBIA NFKBIZ NHERF1 NICOL1 NINJ1 NIPSNAP3A NKG7 NME1 NME1-NME2 NMI NOC4L NOP10 NOP53 NOPCHAP1 NOSIP NPC2 NPM1 NR4A1 NR4A2 NRGN NRROS NSMCE1 NT5C3A NUDC NUDT16 NUP210 NUP214 NUTF2 OAS1 OAZ1 OAZ2 OCIAD2 ODC1 OFD1 OPTN OS9 OSBPL8 OSCAR OST4 OSTC OSTF1 OTULINL OXA1L P2RX1 P2RX5 P4HB PABPC1 PABPN1 PACSIN2 PAIP1 PAIP2 PAK1 PAK2 PAPOLA PARK7 PARVB PARVG PAXX PBXIP1 PCBP1 PCGF5 PCNP PDAP1 PDCD5 PDCD6 PDCD7 PDCL3 PDIA3 PDIA6 PDLIM1 PDZK1IP1 PEBP1 PER1 PF4 PFDN2 PFDN5 PFKL PFN1 PGAM1 PGD PGK1 PGLS PGRMC1 PHACTR1 PHB1 PHB2 PHPT1 PIK3IP1 PILRA PIM1 PIN1 PIP4P1 PIP4P2 PKIG PKM PKN1 PLA2G12A PLAAT4 PLAC8 PLAUR PLBD1 PLD3 PLD4 PLEK PLEKHF1 PLEKHF2 PLEKHJ1 PLEKHO1 PLIN2 PLP2 PLPP5 PLSCR1 PMAIP1 PMVK PNISR PNMA1 POLD4 POLE4 POLR2A POLR2E POLR2G POLR2J POLR2L POLR3GL POLR3K POMP POU2F2 PPA1 PPBP PPCS PPDPF PPIA PPIB PPP1CA PPP1R14A PPP1R18 PPP1R7 PPP2R1A PPP2R3C PPP2R5C PPP3R1 PPP4C PPT1 PQBP1 PRAM1 PRCP PRDX1 PRDX2 PRDX3 PRDX5 PRDX6 PRELID1 PRF1 PRKACA PRKAR1A PRKCB PRKCD PRKCH PRMT2 PRPF40A PRR13 PRSS23 PSAP PSENEN PSIP1 PSMA4 PSMA5 PSMA7 PSMB1 PSMB10 PSMB2 PSMB3 PSMB5 PSMB7 PSMB8 PSMB9 PSMC3 PSMC4 PSMC5 PSMD4 PSMD8 PSME1 PSME2 PSMG3 PTCRA PTGDR PTGER2 PTGES3 PTGS1 PTP4A2 PTP4A3 PTPN18 PTPN6 PTPRC PTPRCAP PTPRE PTRHD1 PVALB PYCARD PYCR2 PYGL QRSL1 RAB10 RAB11A RAB11FIP1 RAB18 RAB22A RAB24 RAB2A RAB31 RAB32 RAB37 RAB4A RAB4B RAB5C RAB5IF RAB7A RAB8A RABGAP1L RAC1 RAC2 RACK1 RAD50 RALB RALY RAN RANBP1 RAP1B RASGRP2 RASSF4 RASSF5 RBBP6 RBCK1 RBM17 RBM3 RBM39 RBM42 RBM8A RBP7 RBX1 RCN2 RCSD1 RDH11 REEP5 REL RELT REPIN1 RER1 RGCC RGS1 RGS10 RGS18 RGS19 RGS2 RHOA RHOB RHOC RHOF RHOG RHOH RILPL2 RIN3 RIOK3 RIPK2 RIPOR2 RNASE6 RNASEH2B RNASEH2C RNASET2 RNF10 RNF11 RNF126 RNF13 RNF130 RNF135 RNF149 RNF166 RNF167 RNF181 RNF213 RNF5 RNF7 RNH1 RNPEP RPA2 RPL10 RPL10A RPL11 RPL12 RPL13 RPL13A RPL14 RPL15 RPL17 RPL18 RPL18A RPL19 RPL21 RPL22 RPL22L1 RPL23 RPL23A RPL24 RPL27 RPL27A RPL29 RPL3 RPL30 RPL31 RPL32 RPL34 RPL35 RPL35A RPL36 RPL36A RPL37 RPL37A RPL38 RPL39 RPL4 RPL41 RPL5 RPL6 RPL7 RPL7A RPL8 RPL9 RPLP0 RPLP1 RPLP2 RPN1 RPN2 RPS10 RPS11 RPS12 RPS13 RPS14 RPS15 RPS15A RPS16 RPS18 RPS19 RPS19BP1 RPS2 RPS20 RPS21 RPS23 RPS25 RPS26 RPS27 RPS27A RPS28 RPS29 RPS3 RPS3A RPS4X RPS4Y1 RPS5 RPS6 RPS6KA1 RPS6KA4 RPS7 RPS8 RPSA RPSA2 RSL1D1 RSRP1 RSU1 RTN3 RTN4 RUFY1 RWDD1 RXRA S100A10 S100A11 S100A12 S100A4 S100A6 S100A8 S100A9 S1PR4 S1PR5 SAMD3 SAMHD1 SAMM50 SAP18 SARAF SASH3 SAT1 SAT2 SBDS SCAMP4 SCAND1 SCFD2 SCGB1C1 SCIMP SCNM1 SCO2 SCP2 SCPEP1 SDCBP SDF2L1 SDF4 SDHAF2 SDHB SDHC SDHD SEC11A SEC11C SEC13 SEC14L1 SEC61B SEC61G SEC62 SECISBP2 SELENOH SELENOK SELENOS SELENOT SELENOW SELL SELPLG SEMA4A SERF2 SERP1 SERPINA1 SERPINB1 SERPINB6 SERPINF1 SF1 SF3B4 SF3B5 SF3B6 SFT2D1 SH2D1B SH3BGRL SH3BGRL3 SH3BP1 SH3GLB1 SHFL SHISA5 SHKBP1 SIGIRR SIGLEC10 SIT1 SIVA1 SKAP1 SKAP2 SKIC8 SKP1 SLC11A1 SLC16A3 SLC25A3 SLC25A5 SLC25A6 SLC2A3 SLC2A6 SLC31A2 SLC35B1 SLC39A3 SLC40A1 SLC7A7 SLIRP SMARCB1 SMCO4 SMIM12 SMIM14 SMIM26 SMIM7 SMS SNAP23 SNAP29 SNAPIN SNCA SNF8 SNN SNRNP70 SNRPB SNRPD1 SNRPD2 SNRPD3 SNRPE SNRPG SNX10 SNX17 SNX2 SNX3 SNX5 SOCS3 SOD1 SOD2 SON SP100 SP110 SPARC SPATS2L SPCS2 SPG21 SPI1 SPINT2 SPN SPNS1 SPOCK2 SPON2 SQSTM1 SRGN SRI SRP14 SRP9 SRSF11 SRSF2 SRSF3 SRSF5 SRSF7 SRSF9 SSB SSNA1 SSR2 SSR3 SSR4 SSRP1 ST13 STARD7 STAT6 STK17A STMP1 STOM STX10 STX11 STX5 STX7 STXBP2 SUB1 SULF2 SUMO2 SUMO3 SUN2 SUPT4H1 SUSD3 SVIP SWI5 SYK SYNGR2 SYPL1 SYTL1 TACC1 TACC3 TAF10 TAF7 TAGLN2 TALDO1 TAP1 TAX1BP3 TBC1D10C TBCB TBCC TBX21 TBXAS1 TCEA1 TCF25 TCF7 TCF7L2 TCIRG1 TCL1A TECR TENT5A TERF2IP TESC TGFB1 TGFBI THEMIS2 THRAP3 TIMM13 TIMM8B TIMP1 TKT TLE5 TLN1 TMBIM1 TMBIM6 TMC6 TMCO1 TMED10 TMED3 TMED9 TMEM109 TMEM123 TMEM134 TMEM140 TMEM14C TMEM160 TMEM165 TMEM167A TMEM176B TMEM179B TMEM205 TMEM219 TMEM243 TMEM40 TMEM50A TMEM59 TMEM69 TMEM91 TMSB10 TMSB4X TNFAIP2 TNFAIP3 TNFAIP8 TNFRSF14 TNFRSF1B TNFRSF4 TNFSF10 TNFSF13B TOMM20 TOMM22 TOMM40 TOMM7 TOP1 TOR2A TPGS1 TPI1 TPM1 TPM3 TPM4 TPMT TPP1 TPPP3 TPRKB TPST2 TPT1 TRADD TRAF3IP3 TRAM1 TRAPPC1 TRAT1 TREML1 TREX1 TRIM22 TRIM33 TRIM38 TRMT112 TSC22D1 TSC22D3 TSPAN13 TSPAN14 TSPO TSTD1 TTC38 TTC39C TUBA1A TUBA1B TUBA1C TUBA4A TUBA8 TUBB TUBB1 TUBB4B TWF2 TXN TXN2 TXNDC17 TXNIP TYMP TYROBP UBA52 UBAC2 UBB UBC UBE2A UBE2B UBE2F UBE2J1 UBE2L3 UBE2L6 UBL4A UBL5 UBL7 UBXN1 UBXN11 UCHL3 UCP2 UFC1 UNC119 UNC93B1 UPF3B UPK3A UPP1 UQCR10 UQCRC1 UQCRFS1 UQCRH UQCRQ URM1 USF2 UTRN UXT VAMP2 VAMP3 VAMP5 VAMP8 VAPA VASP VCAN VCL VDAC1 VDAC3 VIM VMA21 VMP1 VPREB3 VPS29 VSIR WARS1 WAS WASF2 WBP2 WDR1 WDR74 WDR83OS WIPF1 WSB1 XAF1 XBP1 XCL1 XCL2 XPNPEP1 YBX1 YIF1A YIF1B YPEL5 YWHAB YWHAE YWHAH YWHAQ ZAP70 ZDHHC12 ZFAND5 ZFAND6 ZFP36 ZFP36L1 ZFP36L2 ZNF207 ZNF385A ZNF511 ZNF706 ZNHIT1 ZNHIT3 ZYX
Column: peerj-09-12570-s003.xlsx-table_s2-1_GC-DEG-gene

Paper: PMC8641482
